Paper: PMC8177548
Source: Rummagene, which extracts columns of genes from supplementary tables. Genes are given as human symbols even where the study used another organism, and not in the table's order.

Column: pone.0251893.s002.docx-0-Site; pone.0251893.s001.docx-0-Site
Caption: for obtaining climate data to analyze the model sensitivity are in S1 Table. S1, **S2**  Altitude and climate at the sites used for model sensitivity analysis*.* Ele, elevation; meanT, mean air temperature.(DOCX)  Click here for additional data file
Genes (16): RPS26, RPS27, RPS15, RPS17, RPS24, RPS25, RPS29, RPS18, RPS28, RPS21, RPS19, RPS16, FAU, RPS23, RPS20, RPS13
